Gene lists read by software from the paper's tables and supplementary files (Rummagene). Names were converted to human gene symbols, whatever the organism studied; row order is not kept.

Genes (5): SOX2, SOX6, SOX9, SRY, SOX4
Column: ijms-22-05949.nxml--
Caption: carry out co-transcriptional regulation of gene expression in the context of Pol II-mediated transcription (**Table 1**)  Sox proteins and their functional domainsSOX2SRYSOX6SOX9SOX4

Paper: PMC8198692
